Paper: PMC11212203
Gene lists read by software from the paper's tables and supplementary files (Rummagene). Names were converted to human gene symbols, whatever the organism studied; row order is not kept.

Column: 13048_2024_1455_MOESM7_ESM.xlsx-Table_S2-Unnamed_3
Genes (156): AKT1, ALK, ALOX12B, AMER1, APC, AR, ARFRP1, ARID1A, ASXL1, ATM, ATRX, AXIN1, AXL, BARD1, BCL2L1, BCL2L2, BCOR, BCORL1, BRCA1, BRCA2, BRD4, BTK, CALR, CASP8, CBL, CCNE1, CD79B, CDK12, CDK6, CDK8, CDKN1A, CDKN1B, CDKN2A, CDKN2B, CEBPA, CIC, CREBBP, CSF3R, CTNNB1, CYP17A1, DDR1, DDR2, DNMT3A, DOT1L, EMSY, EPHA3, EPHB1, EPHB4, ERBB2, ERG, ESR1, ETV6, FANCA, FANCG, FAS, FGF12, FGF3, FGF4, FGFR1, FGFR2, FGFR3, FLT3, GATA6, GID4, GNA11, GNAS, GRM3, GSK3B, HGF, IKBKE, IKZF1, INPP4B, IRS2, JAK1, JAK3, KDM6A, KDR, KEAP1, KIT, KLHL6, KMT2A, LTK, LYN, MAP2K2, MAP3K1, MAP3K13, MAPK1, MCL1, MEN1, MERTK, MLH1, MRE11, MSH2, MSH3, MSH6, MTAP, MTOR, MUTYH, MYC, MYCN, NBN, NF1, NF2, NFE2L2, NKX2-1, NOTCH1, NOTCH2, NOTCH3, NSD2, NSD3, NTRK3, PALB2, PARP1, PARP2, PARP3, PDCD1, PIK3C2B, PIK3C2G, PIK3R1, POLE, PPP2R1A, PRKCI, PRKN, PTCH1, PTEN, PTPN11, QKI, RAC1, RAD21, RAD51B, RAD54L, RB1, RBM10, RICTOR, ROS1, SDHA, SF3B1, SGK1, SMAD2, SMARCA4, SMO, SOX2, SOX9, SPEN, SUFU, TBX3, TEK, TGFBR2, TNFAIP3, TP53, TSC1, TSC2, TYRO3, VEGFA, WT1, ZNF703
